Source: Rummagene, which extracts columns of genes from supplementary tables. Genes are given as human symbols even where the study used another organism, and not in the table's order.

Genes (466): ABCA1, ABI2, ABLIM1, ACO2, ACOT1, ACOT2, ACSM5, ADCK5, ADCY10, ADGRL2, AEBP1, AGO4, AGR3, AGTPBP1, AIFM1, AKAP1, AKAP12, ALKBH8, AMY1C, AMY2B, ANGPT2, ANKRD2, ANKRD9, ANO2, ANXA1, ANXA2, ANXA5, APH1B, APOLD1, APPL1, ARB2A, ARHGAP11A, ARHGAP22, ARHGEF10L, ARSD, ART1, ASCL2, ATG16L2, ATL1, ATP6V1A, B3GLCT, B4GALNT4, BACH1, BAIAP2, BCL7B, BCLAF1, BGN, BHLHE41, BICD2, BLVRB, BMP6, BTBD8, BTN3A1, C1GALT1C1, CA3, CALCOCO2, CAPS, CAV1, CAV2, CAVIN3, CBFA2T2, CBLL1, CBLN1, CBLN3, CC2D1A, CCDC102A, CCDC120, CCDC28B, CCN5, CCNDBP1, CCNG1, CCR9, CD163L1, CD2BP2, CD99, CDC50B, CDKN2B, CDKN3, CEACAM1, CENPV, CETP, CHCHD4, CHMP4A, CHN2, CILK1, CIPC, CISH, CITED2, CKAP4, CLCN3, CLEC11A, CMBL, CNOT3, CNOT4, CNR1, CNRIP1, CNTNAP5, COL8A1, COL8A2, COLEC12, COLGALT1, COX5A, CRHR1, CRYM, CSRNP1, CST7, CUL4A, CUL4B, DACT3, DBNL, DDX60, DHDDS, DHRS12, DHRS9, DIP2A, DNAJB5, DNPEP, DSCC1, DUSP2, ECM1, EDEM2, EDNRA, EEF1A1, EFR3B, ENDOG, ENTPD1, EP300, EXD2, F10, FAHD2A, FAM13A, FAM156A, FAM162A, FAM234B, FBXO4, FETUB, FGF13, FKBP1B, FOXRED1, FRMPD3, FSTL3, FZD3, G6PD, GALNT16, GAR1, GATAD1, GATD1, GCNA, GET1, GHR, GMCL1, GNG11, GOT2, GPALPP1, GPATCH3, GPBP1L1, GPHRB, GPNMB, GPR101, GPR20, GRAMD2B, GRM2, GRSF1, GSN, GSR, GSTM4, H4C3, HABP4, HACD3, HACE1, HDAC9, HECA, HEXD, HEXIM2, HMBS, HNF4A, HNRNPA1, HNRNPA2B1, HOXC10, HPGD, HYI, IFT70A, IGFALS, IGFBP7, IL18BP, IL3RA, IL4R, IQCC, ITGA3, ITGB7, KBTBD8, KCNN4, KCTD11, KCTD5, KLF15, KLHL21, KLHL3, KLHL30, KREMEN1, KRTAP4-8, KSR2, LACTB, LAD1, LBH, LCMT2, LGALS1, LHPP, LPAR2, LRATD2, LRRC49, LY96, LYPD2, LYPLA1, MACO1, MAGED2, MAP3K12, MAP7D3, MCUB, MDP1, MGAM, MGP, MID1, MIDN, MINDY4, MOSPD2, MPPED2, MPV17, MPZL1, MRE11, MRPL15, MRPS18B, MS4A6A, MT1E, MTMR12, MTX2, MXRA7, MYL6, MYO1D, MYOF, NAA30, NAMPT, NCAPD2, NDRG4, NDUFB9, NDUFS2, NEMP1, NFS1, NME7, NMI, NNMT, NOCT, NPDC1, NPEPPS, NUDT18, NXPE3, OPRL1, OR2W3, P2RX4, P3H4, PAPSS1, PARP8, PARVA, PCDH18, PCTP, PDE1A, PDE5A, PDE9A, PDHA1, PDP1, PFN2, PGLS, PHLDA1, PI15, PIAS3, PIDD1, PITX3, PKIG, PKLR, PLAC9, PLAU, PLCB4, PLEKHF2, PLPPR2, PLS3, PLXNB2, POLR2J3, POLR2L, POLR3H, POMZP3, PPHLN1, PPIAL4A, PPM1M, PPP1R12C, PREP, PREPL, PRKAA1, PRKAR2A, PRKD1, PROM1, PRPSAP2, PRR3, PRRT1, PRRX1, PSMC3IP, PTPRA, PTPRK, QSER1, RAB31, RAB43, RAB5C, RABAC1, RABL2B, RAD54L2, RASD1, RBBP9, RBMS3, RCAN1, RENBP, RERG, REXO4, RFC1, RGL1, RGMB, RHOBTB1, RILPL1, RILPL2, RIMS4, RNF123, RPS6KA3, RRAGD, S100A4, SAMM50, SCCPDH, SCN1B, SDC2, SECTM1, SELENOM, SFXN4, SGCB, SH3BGRL, SH3BGRL3, SHISA5, SLC16A9, SLC20A1, SLC22A5, SLC25A10, SLC25A43, SLC30A7, SLC35G2, SLC38A7, SLC39A11, SLC7A1, SLC7A5, SLC9A8, SLIT3, SMC1A, SMCP, SMNDC1, SNCAIP, SNX33, SOX4, SPEF2, SPRED1, SPRN, SPRY2, SRPX2, SRRD, SRSF8, SS18, SS18L1, ST3GAL5, ST8SIA5, STAB1, STARD8, STK11IP, STOX2, SUCLG2, SULT1A4, SUPV3L1, SUSD1, SUSD2, SVEP1, SYAP1, SYMPK, SYNGR1, TAB2, TACC2, TAF1B, TAGLN2, TANC1, TBC1D16, TCEAL3, TCEAL9, TCF15, TFDP1, TFEC, TFF3, TFRC, TGFBI, THBS2, TIAM2, TIMP1, TIMP2, TLCD5, TM4SF18, TMEM106C, TMEM143, TMEM14A, TMEM158, TMEM176A, TMEM63B, TMPRSS12, TMPRSS7, TNC, TNFAIP6, TNMD, TOGARAM2, TOX4, TP53I3, TPPP3, TRAFD1, TRIM52, TRIM58, TRMT11, TRMT112, TSLP, TTC12, TTL, TUFT1, TWF1, TXN, TXNL1, UAP1, UBA3, UBE2R2, UCKL1, UGGT1, UNC119B, UPF3B, UQCC1, USP43, USP8, VAT1, VEGFA, VWA8, WASF2, WDR35, WFS1, WSB2, WWC3, XAGE1B, YEATS2, YWHAQ, YWHAZ, ZBED1, ZBED4, ZBTB43, ZDHHC12, ZFP14, ZHX3, ZMYM6, ZNF135, ZNF155, ZNF177, ZNF205, ZNF225
Column: JCSM-13-1262-s001.xlsx-SuppTable1e_csv-Supplementary_Table1e_Differentially_expressed_genes_-_month_6_post-ICU_versus_healthy_controls

Genes (1355): AACS, ABCC10, ABCC6, ABCE1, ABRA, ABTB2, ACAD11, ACADM, ACADVL, ACAP1, ACAT1, ACD, ACER3, ACKR1, ACKR3, ACOT11, ACOT13, ACOT8, ACOX2, ACP2, ACSL1, ACSL3, ACSM5, ACTN1, ACTR3, ACVR1B, ACVRL1, ADA, ADAMTS1, ADCY6, ADGRA3, ADRB2, AFF4, AGA, AGO1, AHCTF1, AIF1, AIF1L, AJUBA, AK2, AK3, AKAP11, AKAP13, AKAP7, ALDOC, ALOX5AP, AMACR, AMOTL1, AMY1C, ANAPC11, ANKRD35, ANKRD46, ANKS1B, ANTXR1, AP1S1, AP3D1, AP3M2, AP5M1, APBB3, APCDD1, APOBEC3C, AQP11, AQP7, AQR, ARAP1, ARFGAP1, ARG2, ARHGAP11A, ARHGAP21, ARHGAP25, ARHGAP28, ARHGAP30, ARHGAP44, ARHGAP45, ARHGEF6, ARHGEF7, ARID3A, ARID3B, ARID5B, ARL6IP5, ARMCX6, ARPC5L, ARRB1, ASAP1, ASAP3, ASB1, ASB4, ASB5, ASMTL, ASPSCR1, ASS1, ASXL1, ATAD1, ATF4, ATIC, ATL1, ATOSB, ATP10A, ATP11C, ATP1A2, ATP1A3, ATP5F1A, ATP5MC1, ATP5MC3, ATP5MG, ATP5PD, ATP5PF, ATP6V0B, ATP6V0E1, ATP6V1E1, ATP6V1G1, ATP6V1H, ATP9B, ATPAF1, ATXN3, B2M, BACH1, BAG3, BARD1, BATF2, BAZ2B, BBS9, BCAS2, BCCIP, BCL2A1, BCL6, BCL6B, BCL7B, BCOR, BDP1, BEGAIN, BLTP3A, BMP2, BNIP3L, BOD1, BOK, BRMS1L, BSG, BST2, BTAF1, BTBD8, BTG1, BTK, C1QB, C1QC, C1QTNF9, C6, CA4, CAB39L, CADM4, CADPS, CALCOCO2, CALHM6, CALU, CAMK2D, CAMK2N1, CAMSAP2, CAPN3, CAPNS1, CAPRIN2, CARD11, CARS2, CASD1, CASP3, CBLN1, CBR1, CBX4, CBY3, CCDC110, CCDC141, CCDC149, CCDC22, CCDC25, CCDC28B, CCDC91, CCDC97, CCNG1, CCNL1, CCT2, CCT6A, CCT8, CD14, CD320, CD86, CDC50B, CDK11A, CDK2AP2, CDK5RAP2, CEACAM1, CEBPG, CENPV, CEP350, CERS2, CES4A, CFAP263, CGB8, CGGBP1, CGNL1, CHCHD1, CHD3, CHDH, CHKB, CHMP2A, CHRDL2, CHST10, CHST14, CHST15, CHTF8, CIAO2A, CIAO3, CIB1, CIB2, CIBAR1, CINP, CIRBP, CISD1, CKAP5, CKMT2, CLCN5, CLDN15, CLDND1, CLIC4, CLK3, CLMN, CLTC, CLTCL1, CMC1, CNIH4, CNOT1, CNOT4, CNOT6L, CNOT8, CNR1, CNTNAP5, COBLL1, COL14A1, COL4A3, COL7A1, COLQ, COMMD10, COPS2, COPS5, COQ5, COX17, COX5A, COX6C, COX7A2, COX7B, CPB1, CPEB2, CPLX4, CPOX, CPTP, CRAT, CREBZF, CRLF3, CRTC3, CRYZ, CSAD, CSE1L, CSF1R, CSNK1A1, CSNK1E, CSNK2A2, CSPP1, CSTF3, CTCFL, CTNNAL1, CTNND1, CTR9, CTSG, CTSH, CTSO, CXXC5, CYB561A3, CYB561D2, CYBB, CYFIP2, CYGB, CYP26B1, CYP4B1, CYRIB, CYTH1, CYTH2, DACH1, DAPK1, DAXX, DBI, DBT, DCAF13, DCBLD1, DCHS1, DCTD, DCXR, DDHD2, DDI2, DDO, DDX18, DDX28, DDX47, DDX55, DECR1, DEDD, DEF8, DENND2A, DENND6B, DERL2, DESI2, DEXI, DGCR8, DGKQ, DHRS4, DHRS4L2, DHRSX, DHX32, DHX33, DIAPH2, DIP2A, DIPK1B, DLD, DMAC2L, DMD, DNAJB14, DNAJB6, DNAJC12, DNAJC25, DNAJC30, DNAL1, DNALI1, DNASE1L1, DOCK2, DOP1B, DPH3, DPY19L4, DRAM2, DRD4, DSCAM, DUSP1, DUSP10, DUSP14, DUSP2, DYNLT1, DYRK2, E2F3, E2F5, EAF2, ECHDC1, ECT2L, EDN1, EEF1AKMT3, EEPD1, EFCAB7, EFNB1, EGFLAM, EIF2B4, EIF3F, EIF4EBP1, EIF4G2, EIF5, ELAPOR2, EMC3, EMC8, EMILIN2, ENDOG, ENG, ENTPD4, ENY2, EP300, EPHB1, EPHB4, EPM2A, ERBB2, ERBIN, ERC1, ERLIN2, ERP29, ESD, ETFA, ETFRF1, EXOC1, EXOSC1, EXOSC10, EXTL1, EYA3, EYS, FAABTP, FABP3, FAHD1, FAHD2A, FAHD2B, FAM110B, FAM174A, FAM178B, FAM184B, FAM234B, FAM43A, FBXO22, FBXO6, FBXO9, FCER1A, FCER1G, FCHO2, FCMR, FCN1, FCRL5, FGD3, FGF2, FHIP2A, FHL5, FKBP4, FLNC, FLRT3, FNBP1L, FNDC3B, FNIP1, FOXC1, FOXD4L4, FOXJ2, FOXN3, FOXO3, FPGS, FREM2, FRRS1, FST, FUNDC2, FXYD6, FYTTD1, G0S2, G6PC3, GABARAP, GABARAPL2, GADD45GIP1, GALNT12, GALNT18, GAR1, GAS7, GBP2, GCAT, GCDH, GCNA, GCNT2, GCSAM, GCSH, GDPD5, GET3, GFOD2, GFRA2, GGCT, GGPS1, GGT7, GIGYF1, GJA5, GKAP1, GLRX2, GLRX3, GLRX5, GMNN, GNG5, GNG7, GNRH1, GOLGA4, GOLGA8B, GOLPH3, GOLT1B, GOSR2, GPALPP1, GPAT4, GPC1, GPHRB, GPR156, GPR162, GPR180, GPRASP2, GPRC5C, GPSM2, GPT, GPX7, GREB1L, GREM1, GSDMD, GSTO1, GSTZ1, GTF2E1, GTPBP3, GTPBP4, GXYLT2, H1-1, H2AJ, H2AZ1, H2BC5, HACD3, HARS2, HAUS1, HBEGF, HCN3, HCN4, HCST, HDDC2, HEATR5B, HECW2, HELZ, HES4, HES5, HES6, HEXD, HIGD1B, HINT3, HJV, HLA-DRA, HLA-G, HMBS, HNF4A, HNRNPA3, HNRNPF, HNRNPH1, HNRNPH2, HNRNPK, HNRNPM, HOMER3, HOOK2, HOXA13, HOXA2, HOXA4, HOXB2, HOXB6, HPGD, HPRT1, HRCT1, HS3ST3A1, HSBP1, HSP90AA1, HSPA12A, HSPA1L, HSPA4, HSPA8, HSPA9, HSPB2, HSPB7, HSPBAP1, HSPE1, HSPH1, HTR1E, HTRA4, HYLS1, IAH1, ICAM3, ICMT, ICOSLG, IDH1, IDH2, IDI2, IDO1, IDO2, IDS, IER5, IFI27L1, IFT27, IFT56, IGBP1, IGF2BP3, IGSF11, IL25, IL3RA, IL6ST, IMPA1, IMPDH2, INPP5J, INSIG2, INTS8, IQCB1, IQCK, IQSEC1, IRAK1, IRS2, ISCA2, ISCU, ITGA6, ITGA7, ITGA9, ITGAE, ITGB7, JMJD6, KAT7, KAZALD1, KBTBD3, KCNJ16, KCNJ2, KCNQ2, KCTD12, KDELR2, KDR, KEAP1, KGD4, KHDRBS3, KIF22, KIF25, KIFC2, KIT, KLF15, KLHDC4, KLHDC9, KLHL23, KLHL24, KLHL34, KLHL40, KLHL7, KMT2A, KMT2E, KPNA1, KPTN, KRCC1, LACTB2, LAD1, LAMA4, LAMB3, LARS2, LAS1L, LATS2, LAYN, LDHAL6B, LDOC1, LEAP2, LEO1, LEPR, LETM1, LGALS12, LGALSL, LGI2, LGTN, LHFPL1, LHPP, LIG1, LMAN2L, LMCD1, LMOD1, LMOD2, LONRF2, LPAR2, LPP, LRCH3, LRRC23, LRRC39, LRRC56, LRRC8D, LRRN1, LRRN3, LRTOMT, LSM10, LSM4, LSM5, LSP1, LTA, LYAR, LYVE1, LYZ, M6PR, MACROD1, MADD, MAF1, MAGED2, MAMLD1, MAN1B1, MAP1B, MAP2K3, MAP2K4, MAP3K10, MAP3K7, MAP4K2, MAP4K3, MARCKS, MARS2, MAST2, MAU2, MBD6, MBNL2, MC1R, MCAM, MCM2, MCM3, MCPH1, MCRIP1, MCRIP2, MCTS1, MCUR1, MDH1, ME2, MED11, MEN1, MESP1, MFAP3, MGA, MGAM, MGAT3, MGAT4A, MGAT5B, MID2, MIER2, MINDY3, MIX23, MLLT3, MMACHC, MMP2, MMS19, MMUT, MNAT1, MOB1B, MPDU1, MPND, MPP1, MPZL2, MRPL13, MRPL27, MRPL33, MRPL34, MRPL35, MRPL4, MRPL46, MRPL50, MRPS11, MRPS14, MRPS15, MRPS17, MRPS18B, MRPS25, MRS2, MSRB1, MSS51, MSTN, MTA3, MTERF3, MTF2, MTFMT, MTFP1, MTHFD2, MTHFS, MTIF2, MTIF3, MTX2, MXI1, MYF5, MYF6, MYH3, MYH8, MYL5, MYLK4, MYNN, MYO1C, MYO5C, MYOD1, NACC2, NANOS1, NAPB, NAPRT, NARS1, NCALD, NCAM1, NCKAP1L, NCOA3, NCOA6, NCOR2, NDRG3, NDUFA1, NDUFA13, NDUFA5, NDUFA6, NDUFA8, NDUFAB1, NDUFB11, NDUFB2, NDUFB3, NDUFB5, NDUFB6, NDUFS3, NDUFS8, NECAB3, NECTIN3, NEDD8, NEIL1, NEK10, NEMP1, NENF, NES, NETO2, NEURL1B, NEUROG2, NFASC, NFKBIA, NFS1, NGRN, NHLRC3, NIT1, NKTR, NME2, NMI, NNMT, NOP10, NOP16, NPDC1, NPR2, NPY5R, NR1D1, NR2F2, NR3C2, NRBP1, NRG4, NRGN, NRIP1, NRROS, NSMCE3, NT5C3A, NUAK1, NUDT16L1, NUSAP1, OGG1, OLFM4, OMA1, OPA3, OPLAH, OPRL1, OR2A14, OSBP, OSBP2, OSBPL3, OTUD6B, OVGP1, OXSM, P4HB, PACRG, PACSIN3, PADI2, PAFAH1B2, PAFAH1B3, PAIP1, PAN2, PANX1, PAPPA, PAXIP1, PCBP1, PCCB, PCDH12, PCGF3, PCOLCE2, PCTP, PDE4C, PDE5A, PDE7A, PDGFC, PDGFD, PDHB, PDK4, PDSS1, PDZD2, PECR, PEX1, PFDN1, PFDN4, PFKM, PGAP3, PGM5, PGRMC2, PHAX, PHGDH, PHIP, PHKA2, PHKB, PHLDA1, PHTF2, PI4K2B, PIGN, PIGQ, PIM2, PIM3, PISD, PITPNM1, PKIA, PLA1A, PLA2G6, PLCB4, PLD6, PLEKHB2, PLEKHF2, PLIN2, PLOD1, PLP2, PLPP6, PLXNA2, PLXNA4, PMEPA1, PNISR, PNMT, PNN, POLA2, POLQ, POLR2A, POLR3B, POLR3H, POLR3K, POP7, POR, POU2F1, POU5F1, PPARA, PPP1R15A, PPP1R1C, PPP2CB, PPP2R1B, PPP2R3C, PPP3CA, PPP6R2, PRAMEF7, PRDM10, PRDM6, PRDM8, PRDX6, PRG4, PRKD2, PRKG1, PRKN, PROX1, PRPF3, PRPF6, PRPH2, PRPSAP2, PRR3, PSKH1, PSMA7, PSME4, PTCD2, PTPDC1, PTPN12, PTPN20, PTPN4, PTRH2, PTS, PWWP2B, PWWP3B, PXMP2, PYM1, QDPR, QSER1, QSOX1, QTMAN, R3HDM2, RAB12, RAB21, RAB2A, RAB43, RAB5A, RABGAP1L, RACGAP1, RAD51C, RAI1, RANBP2, RAP2A, RARRES1, RASGRP2, RBBP6, RBBP9, RBFOX1, RBM14, RBM18, RBM28, RBM33, RBM5, RBMS3, RBMX, RBP5, RBPMS, RCL1, RCSD1, RELB, RELL1, RETREG1, RFC2, RFTN1, RFX7, RGS21, RHOBTB3, RHOJ, RHOT1, RHOU, RIDA, RIF1, RIMS4, RNASE10, RNASEH1, RNF10, RNF150, RNF6, RNF8, ROGDI, ROM1, ROPN1B, RP9, RPA3, RPL10A, RPL13, RPL28, RPL37, RPL7A, RPP38, RPS2, RPS21, RPS29, RPS6KA5, RPS6KC1, RPS9, RPUSD1, RRAGD, RRAS2, RSPO3, RTN3, RWDD1, RYBP, SAFB, SAMD4B, SAT2, SBDS, SCAMP2, SCARA5, SCOC, SCYL3, SDF4, SDHA, SDHB, SEC14L1, SEC61G, SEL1L2, SEL1L3, SELENOM, SELENOS, SELENOW, SEPHS1, SERF2, SERPINF1, SERTAD3, SETBP1, SETD4, SF3A3, SF3B5, SFPQ, SFRP1, SFXN3, SGK1, SH2B3, SH2D1A, SH2D3C, SH3KBP1, SIAH1, SIK3, SIM2, SIN3B, SIPA1L3, SIRPA, SIRT4, SIRT5, SIVA1, SIX5, SLAIN1, SLC14A1, SLC16A9, SLC1A4, SLC22A17, SLC22A5, SLC22A7, SLC23A2, SLC25A15, SLC25A4, SLC25A46, SLC28A1, SLC30A7, SLC35B4, SLC35E4, SLC35F5, SLC38A1, SLC38A11, SLC41A1, SLC43A2, SLC47A2, SLC48A1, SLC6A20, SLC6A8, SLC7A6, SLC7A7, SLC7A8, SLCO2B1, SLCO4A1, SLIT2, SLTM, SMARCA1, SMARCA4, SMARCD3, SMCP, SMIM11, SNAI3, SND1, SNF8, SNRNP48, SNRPG, SNTB2, SNX25, SNX5, SOCS4, SOD1, SORBS3, SOS1, SOX15, SOX18, SPA17, SPAST, SPATA31C1, SPATS2, SPATS2L, SPIN1, SPIRE1, SPRN, SPRYD4, SPTB, SPTBN2, SRBD1, SRPRB, SRRM4, SS18L2, ST3GAL5, ST6GALNAC4, STAM2, STAMBPL1, STARD3, STAT1, STEAP3, STK11, STK25, STK3, STK4, STRN, STX16, SUCLA2, SUCLG1, SUMO1, SV2B, SYF2, SYMPK, SYNC, SYT7, SYTL4, TAB2, TAF13, TAF1C, TAF9, TANC1, TARS1, TATDN3, TBC1D19, TBC1D31, TBC1D3H, TBCCD1, TBL1X, TBL3, TBX1, TBX21, TCEA2, TCEAL1, TCEAL2, TCEAL3, TCF15, TDRD3, TENT5A, TERF1, TESK2, TEX2, TFDP2, TFEC, TFPT, TGFBR3, THAP11, THBD, THNSL1, THOC3, THOC5, THRA, THUMPD1, TIGD2, TIGD7, TIMCC, TIMM10, TIMM23, TIMM8A, TJAP1, TLE4, TLE5, TM2D2, TMED10, TMEM108, TMEM11, TMEM120A, TMEM147, TMEM161A, TMEM176A, TMEM18, TMEM204, TMEM218, TMEM39A, TMEM41A, TMEM41B, TMEM44, TMEM47, TMEM50B, TMEM62, TMF1, TMPRSS12, TMPRSS7, TMT1A, TMT1B, TMTC4, TMX2, TNFRSF9, TNFSF13B, TNNI3, TNNT2, TNRC6A, TOMM40L, TOMM5, TOR1AIP1, TP53I3, TP63, TPMT, TPPP3, TPR, TPSAB1, TPSB2, TRAF5, TRAFD1, TRIAP1, TRIL, TRIM11, TRIM38, TRIM54, TRIM68, TRIM72, TRIT1, TRMT10C, TSC22D1, TSEN15, TSPAN4, TSPAN7, TSPO, TST, TTC33, TTL, TTYH2, TUBA3D, TUBA4A, TUBB4B, TULP4, TXNRD1, TYROBP, TYW1B, UACA, UBAC1, UBAC2, UBAP2, UBC, UBE2E2, UBE2E3, UBE2T, UBE2V1, UBL5, UBR7, UBXN2B, UCHL3, UCK2, UCP3, UNC13B, UPF3A, UPK3A, UQCR10, UQCRB, UQCRH, UQCRHL, UQCRQ, USH1G, USP15, USP38, USP43, USP48, USP6, VAMP5, VCF1, VPS13B, VPS16, VPS26B, VPS33B, VPS37A, VPS50, VTI1B, VWA8, WDR12, WDR24, WIPF2, WIPI1, XCR1, XPC, YAP1, YARS2, YBX2, YEATS4, YIF1B, YIPF4, YTHDC2, YWHAG, ZBED3, ZBTB16, ZBTB21, ZBTB43, ZBTB7A, ZC3H15, ZDHHC13, ZDHHC16, ZFAND6, ZFPM1, ZFYVE1, ZMYND12, ZNF140, ZNF174, ZNF181, ZNF205, ZNF211, ZNF225, ZNF234, ZNF239, ZNF248, ZNF251, ZNF30, ZNF32, ZNF324, ZNF343, ZNF35, ZNF524, ZNF529, ZNF581, ZNF586, ZNF618, ZNF627, ZNF658, ZNF676, ZNF687, ZNF716, ZNF766, ZNF787, ZNF816, ZRSR2, ZSCAN2, ZSWIM3, ZSWIM4, ZSWIM6
Column: JCSM-13-1262-s001.xlsx-SuppTable1f_csv-Supplementary_Table1f_Differentially_expressed_genes_-_Improvers_vs_Non-improvers

Paper: PMC8977950 (part 2 of 2)
